Paper: PMC12615654 (part 2 of 2)
Source: Rummagene, which extracts columns of genes from supplementary tables. Genes are given as human symbols even where the study used another organism, and not in the table's order.

Column: 41598_2025_23449_MOESM4_ESM.xlsx-DCIS-ProteinName
Genes (2433): A1BG, A2ML1, AACS, AADAT, AAK1, AAMDC, ABCA3, ABCA8, ABCB6, ABCC3, ABCD1, ABCD2, ABCD3, ABCE1, ABCF1, ABCF2, ABCF3, ABHD5, ABHD6, ABI1, ABI3, ABI3BP, ACAA1, ACACA, ACAD8, ACAD9, ACADL, ACADM, ACADS, ACAP1, ACAP2, ACAT1, ACBD3, ACBD5, ACE, ACE2, ACLY, ACOT1, ACOT4, ACOT7, ACOT8, ACOT9, ACOX1, ACOX2, ACOX3, ACSF2, ACSF3, ACSL1, ACSL3, ACSL5, ACSM1, ACSM3, ACSS2, ACSS3, ACTA1, ACTB, ACTC1, ACTG1, ACTN1, ACTN4, ACY1, ADA, ADA2, ADAR, ADD1, ADH1B, ADH5, ADIRF, ADK, ADPGK, ADPRH, ADPRS, ADRM1, AEBP1, AFMID, AGAP1, AGFG1, AGK, AGL, AGO1, AGO2, AGPS, AGR2, AGRN, AGTRAP, AHCY, AHSA1, AHSG, AIDA, AIF1, AIF1L, AIFM1, AIMP1, AIMP2, AIP, AJAP1, AKAP8, AKT1, AKT2, AKTIP, ALCAM, ALDH18A1, ALDH2, ALDH5A1, ALDOA, ALDOC, ALG1, ALG11, ALG2, ALG3, ALG5, ALG9, ALYREF, AMACR, AMBP, AMER3, AMPD2, ANK1, ANK2, ANK3, ANO10, ANXA1, ANXA11, ANXA2, ANXA3, ANXA4, ANXA5, ANXA6, ANXA7, ANXA9, AOC3, AP1B1, AP1G1, AP1G2, AP1M1, AP1M2, AP1S1, AP1S2, AP2A1, AP2A2, AP2B1, AP2M1, AP2S1, AP3B1, AP3D1, AP3M1, AP3S1, AP5Z1, APC2, APEH, APEX1, API5, APLP2, APMAP, APOA1, APOA2, APOA4, APOB, APOBEC3H, APOBR, APOC1, APOC3, APOD, APOE, APOH, APOL1, APOL2, APOO, AQP1, ARAF, ARAP1, ARCN1, ARF3, ARF4, ARF5, ARF6, ARFGEF1, ARFGEF2, ARHGAP45, ARIH2, ARL1, ARL15, ARL2, ARL3, ARL6IP5, ARL8A, ARL8B, ARMC1, ARMC8, ARPC2, ARPC3, ARPC4, ARPC5, ARRB1, ARSA, ARSB, ASAH1, ASCC1, ASCC3, ASF1A, ASNS, ASPG, ASPH, ASPN, ATAD1, ATG3, ATG4B, ATG7, ATOX1, ATP5F1E, ATP5ME, ATP5MG, ATP5PD, ATP5PF, ATP5PO, ATP6AP2, ATP6V0A1, ATP6V0C, ATP6V1D, ATP6V1F, ATP9A, ATRN, ATXN10, AUP1, AZGP1, B3GALT4, BACC1, BAG2, BAG3, BAG5, BAG6, BAK1, BANF1, BANK1, BASP1, BAX, BCAM, BCAP31, BCAR1, BCAS2, BCAT1, BCAT2, BCCIP, BCL2, BDH1, BDH2, BET1L, BEX3, BID, BIN1, BIN2, BIN3, BLMH, BLOC1S1, BLVRB, BOLA2, BPHL, BPNT1, BPNT2, BRCC3, BRK1, BROX, BSCL2, BST1, BST2, BTD, BTF3, BTK, BUB3, BUD31, BZW1, BZW2, C12orf57, C1QA, C1QB, C1QBP, C1QC, C1R, C1S, C1orf116, C2, C4BPA, C6orf58, CAB39, CALD1, CALM3, CALR, CALU, CAMP, CAND1, CANT1, CAP1, CAP2, CAPG, CAPZB, CARF, CARM1, CASC3, CASP1, CASP3, CASP6, CASP7, CASP8, CAV1, CAV2, CBR1, CBR3, CBR4, CBX3, CBX5, CCAR1, CCAR2, CCDC6, CCL19, CCL21, CCL28, CCN6, CCNY, CCS, CCT6A, CCZ1, CD109, CD14, CD22, CD248, CD276, CD2AP, CD34, CD36, CD37, CD38, CD44, CD47, CD5, CD59, CD5L, CD63, CD68, CD81, CD82, CD8A, CD9, CDAN1, CDC37, CDC42, CDC42BPB, CDC42BPG, CDC42EP1, CDC42EP4, CDC5L, CDC73, CDCP1, CDIPT, CDK2, CDK5, CDK6, CDK7, CDS2, CDSN, CDV3, CEL, CELF1, CELF2, CENPU, CEP43, CERS2, CERS4, CERS6, CETN2, CFB, CFDP1, CFHR1, CHD4, CHDH, CHID1, CHKB, CHMP3, CHMP5, CHMP6, CHMP7, CHP1, CHST1, CHTOP, CIAO1, CIAO2A, CIAO2B, CIB1, CILP, CIRBP, CISD1, CISD2, CKAP4, CKAP5, CLCA2, CLIC1, CLIC2, CLIC3, CLIC4, CLINT1, CLIP1, CLMN, CLN3, CLN5, CLPB, CLPP, CLPX, CLSTN1, CLU, CLYBL, CMA1, CMBL, CMC1, CMC2, CMC4, CNBP, CNDP2, CNIH4, CNN1, CNN2, CNN3, CNOT1, CNOT2, CNOT7, CNOT9, CNP, CNPY2, CNPY3, CNPY4, CNTN1, COA3, COA5, COA6, COASY, COG1, COG2, COG3, COG4, COG5, COG6, COG7, COG8, COMT, COPA, COPB1, COPB2, COPE, COPG1, COPG2, COPS4, COPS5, COPS6, COPS7A, COPS8, COPZ1, COPZ2, COQ5, COQ8A, COQ9, CORO7, COTL1, COX20, COX5A, COX5B, COX6C, COXFA4L3, CPN2, CPNE1, CPNE3, CPSF1, CPSF2, CPSF6, CPSF7, CPT1A, CPT1C, CPT2, CPVL, CPXM1, CREB1, CREG1, CRIP1, CRIP2, CRK, CRKL, CRNN, CROCC, CRTAP, CRYAB, CRYL1, CRYM, CSDE1, CSE1L, CSK, CSN2, CSN3, CSNK2B, CSPG4, CSRP1, CSRP2, CSTF1, CSTF2, CSTF3, CTBP1, CTBP2, CTSA, CTSG, CUL1, CUL2, CUL3, CUL4A, CUL4B, CUL5, CUL7, CUTA, CUX2, CXCL12, CYB5A, CYB5B, CYCS, CYGB, CYP21A2, CYRIA, CYRIB, CZIB, DAB2, DAD1, DAG1, DBNL, DCAF7, DCAF8, DCAKD, DCD, DCK, DCLK1, DCN, DCPH1, DCPS, DCTN1, DCTN2, DCTN3, DCTN4, DCTN5, DCTN6, DCUN1D1, DCXR, DDA1, DDAH1, DDAH2, DDB1, DDI2, DDOST, DDX1, DDX17, DDX21, DDX23, DDX24, DDX3X, DDX42, DDX46, DDX5, DDX6, DDX60, DECR1, DECR2, DEGS2, DEK, DENR, DERA, DERL1, DERL2, DFFA, DGKA, DGKB, DHCR7, DHRS1, DHRS2, DHRS4, DHRS7, DHX15, DHX16, DHX30, DHX57, DHX9, DIP2B, DIS3, DKC1, DLD, DMAC2L, DMBT1, DMD, DNAJC19, DNM1L, DNM2, DNPEP, DNPH1, DOCK1, DOCK2, DOCK8, DOHH, DOK3, DPCD, DPEP1, DPM1, DPM3, DPP3, DPP4, DPP7, DPP8, DPP9, DPY30, DPYD, DR1, DRG1, DRG2, DSC1, DSC2, DSC3, DSG1, DSG2, DTD1, DUS3L, DUT, EBP, ECE1, ECH1, ECI1, ECI2, ECM1, ECPAS, ECSIT, EDC4, EDF1, EEA1, EEF1A1, EEF1B2, EEF1D, EEF1G, EEF2, EEFSEC, EFEMP1, EFEMP2, EFHD1, EFHD2, EFL1, EGF, EGFR, EHD1, EHD2, EHD4, EIF1, EIF1B, EIF2A, EIF3A, EIF3B, EIF3C, EIF3D, EIF3E, EIF3F, EIF3G, EIF3H, EIF3I, EIF3J, EIF3K, EIF3L, EIF3M, EIPR1, ELAVL1, ELMO1, ELMO3, ELN, ELOB, ELOC, ELP1, ELP3, EMC1, EMC10, EMC2, EMC3, EMC4, EMC7, EMC8, EMD, ENAH, ENPP1, ENPP3, ENPP4, ENSA, ENY2, EPB41, EPB42, EPCAM, EPN1, EPN3, EPPK1, EPS15, EPS8, ERAP1, ERAP2, ERBB2, ERG28, ERH, ERMP1, ERO1A, ERP29, ERP44, ERVMER34-1, ESRP1, ESYT1, ESYT2, ETFA, ETFB, ETHE1, EVL, EVPL, EWSR1, EXD2, EXOC2, EXOC3, EXOC4, EXOC5, EXOC7, EXOC8, F11R, F13A1, FAAH, FABP4, FABP5, FABP6, FABP7, FABP9, FADD, FADS2, FAF2, FAHD1, FAM3C, FARP1, FAS, FAT3, FBLL1, FBLN1, FBLN2, FBLN5, FBLN7, FBN1, FBN2, FBXL8, FBXO2, FBXO22, FBXO7, FCGBP, FCGR1A, FCN2, FCN3, FCSK, FDPS, FDX1, FEN1, FER, FERMT3, FGF1, FGGY, FGL2, FHIT, FHL1, FHL3, FHOD1, FIS1, FITM2, FKBP2, FKBP3, FKBP4, FKBP5, FKBP7, FKBP8, FKBP9, FLII, FLNA, FLNB, FLNC, FLOT1, FLOT2, FMNL1, FMO1, FMO5, FMOD, FMR1, FN1, FN3K, FNTA, FOLR2, FRMD8, FSCN1, FTO, FUBP1, FUBP3, FUS, FUT3, FUT6, FXR1, FYCO1, FYTTD1, G3BP1, G3BP2, G6PD, GAA, GABPA, GAK, GALC, GALE, GALK1, GALK2, GALM, GALNS, GALT, GAMT, GANAB, GAR1, GATM, GBF1, GBP1, GBP2, GBP4, GCDH, GCHFR, GCN1, GCSH, GDPD1, GDPD3, GET3, GET4, GFAP, GFM1, GFPT1, GGA2, GGACT, GGCT, GGH, GGPS1, GGT1, GGT5, GHDC, GID8, GIPC1, GIPC2, GIT1, GIT2, GLIPR2, GLMN, GLOD4, GLRX3, GLRX5, GLTP, GLYR1, GMDS, GMFB, GMFG, GMIP, GMPPA, GMPPB, GMPR2, GNA11, GNA13, GNAI1, GNAI2, GNAI3, GNAO1, GNAQ, GNB1, GNE, GNL1, GNLY, GNMT, GNPNAT1, GNS, GOLM2, GON7, GOSR1, GOSR2, GPAA1, GPAM, GPC1, GPC6, GPD1L, GPD2, GPHN, GPN1, GPNMB, GPRC5A, GPSM3, GPX1, GPX3, GPX4, GPX7, GRAP2, GRB2, GRHPR, GRIK4, GRK6, GRN, GRSF1, GRWD1, GSDMA, GSDMD, GSDME, GSK3A, GSK3B, GSKIP, GSPT2, GSTK1, GSTM1, GSTM2, GSTM3, GSTM4, GSTM5, GSTO1, GSTP1, GSTT1, GSTT2, GSTZ1, GSX1, GTF2B, GTF2I, GTPBP4, GYS1, H1-0, H1-10, H2AC25, H2AZ2, HACD3, HACL2, HADHA, HADHB, HARS1, HAT1, HBB, HBD, HBG1, HCCS, HCFC1, HCK, HCLS1, HDAC2, HDDC2, HDDC3, HDGF, HDHD2, HDHD3, HDHD5, HEBP1, HEBP2, HERC3, HERC4, HEXA, HEXB, HFE, HGD, HGH1, HGS, HIBCH, HID1, HIGD2A, HINT1, HINT2, HINT3, HIP1R, HIRA, HK1, HK2, HK3, HLA-A, HLA-B, HLA-C, HLA-DMA, HLA-DOB, HLA-DPA1, HLA-DPB1, HLA-DRB3, HLA-DRB4, HLA-DRB5, HLA-F, HM13, HMGA1, HMGB1, HMGB2, HMGB3, HMGCL, HMGN2, HMGN4, HMOX1, HMOX2, HNMT, HNRNPC, HNRNPD, HNRNPF, HNRNPK, HNRNPL, HNRNPM, HNRNPR, HNRNPU, HOOK1, HOOK2, HOOK3, HPD, HPDL, HPRT1, HPSE2, HRG, HSBP1, HSD17B10, HSDL1, HSDL2, HSPA9, HSPB1, HSPB6, HSPB8, HTRA1, HTRA2, HTRA3, HTT, HUWE1, HVCN1, HYDIN, HYI, HYOU1, HYPK, IAH1, ICAM1, ICAM3, IDE, IDH3A, IDH3B, IDH3G, IDI1, IDUA, IFI30, IFIT1, IFIT3, IFT25, IFT27, IGBP1, IGF2, IGF2R, IGFBP6, IGLL5, IGSF8, IKBIP, IKBKB, IL16, IL18, ILF2, ILF3, ILK, ILKAP, IMP3, IMPA1, IMPA2, INF2, INO80, INPP5D, INTS12, INTS5, IPO4, IPO5, IPO7, IPO9, IRF3, IRF6, IRF9, IRGQ, ISCA2, ISG15, ISG20, ISLR, ISOC1, ISOC2, IST1, ISYNA1, ITCH, ITGAM, ITIH1, ITIH2, ITIH3, ITIH4, ITIH5, ITPA, ITPR1, ITPR2, ITPR3, IVD, JCHAIN, JMJD7, KANK2, KCMF1, KCTD1, KDM1A, KDSR, KHSRP, KIAA1217, KIF2A, KIF5B, KIFAP3, KLC1, KLC4, KLK14, KLKB1, KMO, KNG1, KPLCE, KPNB1, KPRP, KTN1, KYAT3, KYNU, LACRT, LACTB, LAD1, LAGE3, LAMA1, LAMA2, LAMA3, LAMA4, LAMA5, LAMB1, LAMB2, LAMB3, LAMC1, LAMC2, LAMC3, LAMP1, LAMP2, LARP1, LARP4, LARP7, LAS1L, LASP1, LBH, LBP, LBR, LCAT, LCK, LCMT1, LCN1, LCN2, LCP2, LDAH, LDHA, LDHB, LDHD, LDLRAP1, LEMD2, LEMD3, LENG9, LETM1, LGMN, LHPP, LIMA1, LIMD2, LIMS1, LIN7C, LMAN1, LMAN2, LMCD1, LMF2, LMNA, LMNB1, LMNB2, LMOD1, LONP2, LPA, LPIN1, LPP, LPXN, LRBA, LRCH4, LRP1, LRP1B, LRRC1, LSM1, LSM12, LSM2, LSM3, LSM4, LSM5, LSM7, LSM8, LSP1, LSR, LSS, LTBP1, LTBP2, LTBP4, LTV1, LUM, LXN, LYN, LYPD3, LYRM7, LZIC, MACF1, MAGOHB, MAGT1, MAIP1, MAL2, MANBA, MANF, MAP1A, MAP1B, MAP1S, MAP2, MAP4, MAPT, MAST3, MAT2B, MATN2, MATR3, MAVS, MBD2, MBNL1, MBOAT7, MCAM, MCAT, MCCC1, MCCC2, MCEE, MCM2, MCM3, MCM5, MCM6, MCM7, MCRS1, MCTS1, MCU, MEAK7, MECP2, MECR, MED31, MED4, MEMO1, MESD, MEST, MFAP1, MFAP2, MFAP4, MFAP5, MFF, MFGE8, MFN1, MGAT1, MGLL, MGMT, MGP, MGST1, MGST2, MGST3, MIA2, MIEN1, MIER1, MIF, MLEC, MLF2, MMAA, MMAB, MMP14, MMP19, MMP2, MMP9, MMRN2, MMS19, MNDA, MOB1A, MOB2, MOB4, MOCS3, MOGS, MON2, MOV10, MPC2, MPI, MPZL1, MRC1, MRC2, MRE11, MREG, MRGBP, MRI1, MROH1, MRPL58, MRS2, MSH2, MSH6, MSI2, MSLN, MSMO1, MSRA, MT-ATP6, MT-CO2, MT-CYB, MTA2, MTAP, MTARC1, MTARC2, MTCH1, MTCH2, MTDH, MTFP1, MTG1, MTHFS, MTM1, MTMR1, MTMR6, MTOR, MTPN, MTREX, MTX1, MTX2, MUC1, MUC5B, MUC6, MUCL1, MVP, MX1, MX2, MXRA5, MXRA7, MYADM, MYCBP, MYD88, MYDGF, MYG1, MYH10, MYH11, MYH14, MYH9, MYL3, MYL6, MYL9, MYLK, MYO1B, MYO1C, MYO1D, MYO1E, MYO1F, MYO1G, MYO5A, MYO5B, MYO6, MYO9B, MYOF, MYOM2, MZB1, NAA10, NAA15, NAA50, NAAA, NAGA, NAGK, NAMPT, NASP, NBAS, NCALD, NCBP1, NCBP2, NCDN, NCEH1, NCF1, NCF2, NCF4, NCK2, NCKAP1, NCLN, NCOA5, NDE1, NDNF, NDRG1, NDRG2, NDRG3, NEBL, NEDD4, NEDD8, NEFL, NEK9, NELFA, NELFB, NENF, NEURL1, NEXN, NFIB, NFIC, NFKB1, NFKB2, NFS1, NFU1, NFXL1, NFYA, NFYB, NFYC, NGDN, NGLY1, NHP2, NID1, NID2, NIP7, NIT1, NIT2, NLRP2, NLRX1, NME1, NME2, NMI, NMT1, NNMT, NOL3, NOL6, NOMO2, NONO, NOP10, NOP2, NOP56, NOP58, NOP9, NPC1, NPC2, NPL, NPLOC4, NPM1, NPM3, NPTN, NQO1, NQO2, NRBP1, NRBP2, NRDC, NRP1, NSD3, NSDHL, NSF, NSUN2, NT5C, NT5C3A, NTMT1, NTPCR, NUBP1, NUBP2, NUBPL, NUCB1, NUCB2, NUCKS1, NUDC, NUDT16L1, NUDT21, NUDT3, NUDT4, NUDT5, NUDT8, NUDT9, NUMA1, NUMB, NUP35, NUP37, NUP43, NUP54, NUP58, NUP62, NUP85, NUP93, NUP98, NUTF2, NXF1, NXN, OAS1, OAS2, OAS3, OAT, ODR4, OGFR, OLA1, OLFM4, OPA1, OPLAH, OPTN, ORM1, OS9, OSBP, OSGEP, OSTC, OSTF1, OTUB1, OVCA2, OXR1, OXSM, OXSR1, P3H1, P3H3, P4HA1, P4HA2, P4HB, PA2G4, PAAF1, PABPC1, PABPC4, PABPN1, PACS1, PADI2, PADI3, PAF1, PAFAH1B1, PAGR1, PAIP1, PAK2, PAK4, PALD1, PALLD, PALM, PALM2AKAP2, PAM16, PANK4, PARK7, PARP1, PARP4, PARP9, PARVA, PARVG, PAWR, PAXX, PBDC1, PBLD, PCBP1, PCBP2, PCBP3, PCCA, PCCB, PCNA, PDCD4, PDCD5, PDCD6, PDCL3, PDE12, PDE6D, PDIA3, PDIA4, PDIA5, PDIA6, PDK1, PDK3, PDP1, PDPR, PDS5A, PDXK, PEA15, PEBP1, PECAM1, PEF1, PELP1, PEPC, PEPD, PEX13, PEX16, PEX3, PEX5, PFDN1, PFDN2, PFDN4, PFDN5, PFDN6, PGAM1, PGAM5, PGAP1, PGK1, PGM1, PGM2, PGM3, PGM5, PGP, PGS1, PHB1, PHB2, PHC2, PHGDH, PHKG2, PHPT1, PICK1, PIGK, PIGR, PIGS, PIGT, PIMREG, PIN1, PIN4, PIP, PKN1, PKN2, PKP1, PKP2, PKP3, PLAUR, PLCB3, PLCD1, PLCG1, PLCG2, PLD3, PLD4, PLEC, PLEK, PLIN1, PLIN2, PLIN3, PLIN4, PLOD1, PLOD3, PLP2, PLPP3, PLPP6, PLRG1, PLS1, PLTP, PLVAP, PML, PMM2, PMPCB, PMVK, PNMT, PNO1, PNPO, PNPT1, PODN, POF1B, POLDIP3, POLR1C, POLR2A, POLR2B, POLR2C, POLR2G, POLR2I, POLR2J, POLR2L, POMP, PON1, PON2, PON3, POP7, POTEE, POTEJ, PPCS, PPDPF, PPIA, PPIB, PPIC, PPID, PPIE, PPIF, PPIG, PPIH, PPIL1, PPIL3, PPM1A, PPM1B, PPM1F, PPM1G, PPM1L, PPME1, PPOX, PPP1CA, PPP1CB, PPP1R12A, PPP1R13L, PPP1R3A, PPP2R1A, PPP4C, PPP4R1, PPP5C, PPP6R1, PPT1, PRAF2, PRDX1, PRDX2, PRDX3, PRDX4, PRDX5, PRDX6, PREB, PRELP, PREP, PREX1, PRG2, PRG4, PRKDC, PRKRA, PRMT1, PROCR, PROM1, PROS1, PRPF19, PRPF31, PRPS1, PRPS2, PRR14, PRR4, PRRC1, PRSS3, PRSS8, PRTN3, PSIP1, PSMD1, PSMD2, PSMD3, PSMD4, PSMD5, PSMD6, PSMD7, PSMD8, PSMD9, PSME1, PSME2, PSME3, PSME4, PSMF1, PSMG1, PSMG2, PSMG3, PSMG4, PSPC1, PTBP1, PTBP3, PTCD3, PTER, PTGDS, PTGES, PTGES2, PTGFRN, PTGIS, PTGR1, PTGR2, PTH, PTH2, PTK2, PTK7, PTMA, PTMS, PTPA, PTPRA, PTPRC, PTPRF, PTX3, PUDP, PUF60, PURA, PURB, PUSL1, PWP1, PXDN, PXMP4, PYCR2, PYGB, PYGL, PYGM, PYM1, QDPR, QKI, QPCTL, QSOX1, RAB10, RAB12, RAB13, RAB14, RAB18, RAB1A, RAB1B, RAB21, RAB23, RAB24, RAB25, RAB2A, RAB31, RAB32, RAB34, RAB35, RAB3A, RAB3B, RAB3D, RAB43, RAB4A, RAB4B, RAB5A, RAB5B, RAB5C, RAB6A, RAB6D, RAB7A, RAB8A, RAB8B, RAB9A, RABL3, RABL6, RAC1, RAC2, RACK1, RAD21, RAD50, RAD9A, RALA, RALB, RALY, RAN, RAP1A, RAP1B, RAP1GDS1, RAP2B, RAP2C, RASIP1, RBBP4, RBBP9, RBM10, RBM12, RBM14, RBM17, RBM25, RBM3, RBM39, RBM4, RBM42, RBM47, RBM7, RBM8A, RBMS1, RBMX, RBP2, RBPMS, RBX1, RCC1, RCC1L, RCC2, RCE1, RCN1, RCN2, RCN3, RDH10, RDH11, RDH13, RDH14, REEP5, REEP6, RELCH, RENBP, REPS1, REPS2, RER1, RFC4, RFTN1, RGN, RGS10, RGS11, RHEB, RHOA, RHOB, RHOC, RHOF, RHOG, RHOT1, RHOT2, RIC8A, RIDA, RIGI, RING1, RIOX1, RMDN3, RNASE3, RNF14, RNF20, RNPS1, RO60, ROCK1, ROCK2, RP2, RPE, RPF2, RPIA, RPL14, RPN1, RPN2, RPP30, RPTOR, RRAGA, RRAGC, RRAS, RRAS2, RRBP1, RRP12, RRS1, RSU1, RTCA, RTCB, RTKN, RTN4, RTRAF, RUFY1, RUNX1, RUSF1, RWDD4, RXRB, S100A6, S100B, S100P, SAA1, SACM1L, SACS, SAE1, SAFB, SAMM50, SAP18, SAR1A, SAR1B, SARNP, SART3, SASH3, SBDS, SBSN, SCAF8, SCD, SCFD1, SCFD2, SCGN, SCN2A, SCN3A, SCO2, SCOC, SCP2, SCPEP1, SCRIB, SCRN1, SCRN2, SCRN3, SCYL1, SCYL2, SDC1, SDC4, SDHA, SDHB, SDR16C5, SDSL, SEC13, SEC63, SELENOF, SELENOH, SELENOI, SELENOM, SELENOO, SELENOT, SENP8, SEPHS2, SEPTIN1, SEPTIN3, SEPTIN7, SEPTIN8, SEPTIN9, SERPINA1, SERPINA10, SERPINA3, SERPINF1, SERPINF2, SET, SETD3, SETD7, SF3A1, SF3A2, SF3A3, SF3B1, SF3B2, SF3B3, SF3B4, SF3B5, SF3B6, SFPQ, SFRP1, SFRP2, SFRP4, SFXN1, SFXN2, SFXN3, SFXN4, SGCD, SGPL1, SGSM3, SGTA, SHC1, SHFL, SHPK, SIAE, SIK3, SIL1, SIPA1, SIRPA, SKIC2, SKIC3, SKIC8, SKP1, SLC1A4, SLC25A10, SLC25A6, SLC26A3, SLC30A7, SLC33A1, SLC44A2, SLFN5, SLIRP, SLK, SLPI, SLTM, SMAD2, SMAP1, SMAP2, SMARCB1, SMC1A, SMC3, SMG8, SMR3B, SMTN, SMU1, SMYD5, SND1, SNF8, SNRPA, SNRPD1, SNRPD2, SNRPD3, SNTB1, SNTB2, SNW1, SNX1, SNX12, SNX17, SNX18, SNX2, SNX27, SNX3, SNX4, SNX5, SNX6, SNX8, SNX9, SON, SORBS3, SP100, SPAG1, SPAG9, SPAST, SPCS2, SPCS3, SPG21, SPNS1, SPRY4, SPTA1, SPTBN1, SQOR, SRC, SREK1, SRP14, SRP19, SRP54, SRP68, SRP72, SRPK1, SRPRA, SRPRB, SRPX, SRPX2, SRRM1, SRRM2, SRRT, SRSF1, SRSF2, SRSF3, SRSF4, SRSF5, SRSF6, SRSF7, SRSF9, SSBP1, SSBP3, SSH3, SSRP1, SSU72, ST14, ST6GAL1, STAB1, STAG2, STAM, STAT1, STAT2, STAT3, STAT6, STAU1, STBD1, STC1, STIM1, STING1, STIP1, STK10, STK26, STK38, STK4, STMN1, STOM, STRAP, STRN, STS, STT3A, STT3B, STUB1, STX10, STX12, STX16, STX18, STX4, STX5, STX6, STX7, STX8, SULT1A1, SULT1E1, SULT2B1, SUMF2, SUMO2, SUN1, SUN2, SUOX, SUPT5H, SUPV3L1, SURF1, SURF4, SUSD2, SVIL, SYAP1, SYF2, SYK, SYMPK, SYNC, SYNE2, SYNE3, SYNM, SYPL1, SYS1, SZRD1, TAB1, TAF15, TAMM41, TANC2, TAP1, TAP2, TAPBP, TBCA, TBCB, TBCC, TBCD, TBCEL, TBK1, TBL2, TBL3, TBXAS1, TC2N, TCAF2, TCF25, TCL1A, TECR, TELO2, TES, TFAM, TFCP2, TFG, TFRC, TGM1, TGM2, TGM3, TGM5, THBS2, THBS4, THEM6, THOC2, THOC3, THOC6, THOP1, THRB, THSD4, THTPA, THY1, TIA1, TIAL1, TIGAR, TIMM10, TIMM13, TIMM22, TIMM44, TIMM50, TIMM8B, TIMM9, TIMP1, TIMP3, TIPRL, TJP3, TKFC, TKT, TLN1, TLN2, TLR2, TMBIM1, TMCO1, TMED1, TMED2, TMED3, TMED4, TMED5, TMED7, TMED9, TMEM120A, TMLHE, TMOD1, TMOD2, TMOD3, TMUB1, TMX1, TMX2, TMX3, TMX4, TNIK, TNPO1, TNPO2, TNPO3, TNS2, TNS3, TNXB, TOM1, TOMM22, TOMM34, TOMM40, TOMM6, TOMM7, TOP1, TOP2B, TOR1A, TOR2A, TP53RK, TPBG, TPD52, TPD52L1, TPD52L2, TPM1, TPM3, TPM4, TPMT, TPP1, TPP2, TPPP, TPPP3, TPR, TPRKB, TPT1, TRA2A, TRA2B, TRADD, TRAM1, TRAP1, TRAPPC14, TRIM21, TRIM28, TRIM3, TRIOBP, TRIP10, TRIP12, TRIP6, TRMT61A, TRNT1, TRPM4, TRPT1, TSC1, TSEN34, TSFM, TSKU, TSLIG1, TSN, TSNAX, TSPO, TSR1, TSSC4, TSTD1, TTC1, TTC36, TTC38, TTC9C, TUFM, TWF1, TWF2, TXLNA, TXNL1, TXNRD1, TXNRD2, TYRP1, U2AF1, U2AF2, U2SURP, UAP1, UBA1, UBA3, UBA5, UBA6, UBA7, UBAC1, UBE2H, UBE2I, UBE2K, UBE2M, UBE2N, UBE2Z, UBE3A, UBE3C, UBE4A, UBFD1, UBL4A, UBR4, UBR5, UBTF, UBXN1, UBXN4, UBXN6, UCHL1, UCHL3, UCHL5, UFC1, UFD1, UFL1, UFM1, UFSP2, UGDH, UMPS, UPF1, UQCC1, UQCC2, UQCC3, UQCR10, UQCRB, UQCRC1, UQCRC2, UQCRH, UQCRQ, USE1, USO1, USP9X, UTS2, VAC14, VAMP2, VAMP3, VAMP5, VAMP7, VAMP8, VAPA, VAPB, VASN, VASP, VAT1, VAV1, VBP1, VCAN, VCL, VDAC1, VDAC2, VDAC3, VMA21, VMP1, VPS11, VPS16, VPS18, VPS25, VPS28, VPS29, VPS35, VPS36, VPS41, VPS45, VPS4A, VPS4B, VPS51, VPS52, VSX2, VTA1, VTI1B, VWA1, VWA8, VWF, WAS, WASF2, WASL, WBP11, WDFY1, WDFY4, WDR1, WDR11, WDR13, WDR18, WDR26, WDR37, WDR5, WDR77, WDR82, WDR91, WFS1, WIPF1, WLS, XDH, XIRP1, XPNPEP1, XPO1, XPO4, XPO5, XPO7, XPOT, XRCC5, XRCC6, XRN2, XTBD1, XYLB, YAP1, YIF1B, YIPF3, YIPF4, YIPF6, YKT6, YPEL5, ZAP70, ZG16B, ZMPSTE24, ZNF592, ZNRD2, ZPR1, ZW10, ZYX, ZZEF1
